Gene lists read by software from the paper's tables and supplementary files (Rummagene). Names were converted to human gene symbols, whatever the organism studied; row order is not kept.

Genes (22): SMARCA4 LFNG SOX2 TBXT FOXB1 FEZF1 RPL23 SMARCB1 MSX1 POU3F2 FGF8 ACTB TNNT2 POU5F1 RPL4 EOMES ZIC1 PAX3 TUBA1B PAX6 EGF NANOG
Column: sciadv.adj5107_sm.pdf-0-Gene

Paper: PMC10906928
